Paper: PMC11415811
Gene lists read by software from the paper's tables and supplementary files (Rummagene). Names were converted to human gene symbols, whatever the organism studied; row order is not kept.

Column: mmc2.xlsx-Sheet1-Supplementary_Table_2_Flow_cytometry_antibodies
Genes (31): B3GAT1, CXCR4, CCR7, CEACAM8, CD28, ENTPD1, IL7R, CD14, CCR4, CD8A, CD27, CXCR5, NCAM1, CX3CR1, CD19, CXCR6, TNFRSF4, CD4, CD33, SDC1, PTPRC, FAS, ICOS, CCR2, CD38, CD69, CSF1R, CCR6, CXCR3, CD24, IL3RA

Column: mmc3.xlsx-Table_S2-Supplementary_Table_3_A_complete_list_of_significantly_expressed_markers_or_immune_cell_subsets_in_each_cluster
Genes (113): SCRN1, PGF, IL5RA, TNFSF11, FKBP1B, AGRP, DNAJA2, TRIM21, CD6, PROK1, MYO9B, EIF4G1, CKAP4, CCL3, CTSC, MGMT, CEACAM21, CXCL1, MAP2K6, ARHGEF12, SIRPB1, MZB1, SAMD9L, AGRN, OSM, F2R, CLEC7A, LTA, IL6, SKAP2, MAPK9, FABP1, IL15, METAP1D, SIGLEC10, SCGB3A2, PDGFB, GBP2, ESM1, PRDX3, LAP3, SHMT1, IL5, CD40LG, CHRDL1, CXADR, LAMP3, TPP1, KLRD1, HPCAL1, CLEC4D, SIT1, LILRB4, TIMP3, CST7, KRT19, NUDC, CSF1, TRIM5, CRELD2, CXCL10, PTX3, ANGPTL2, PRKAB1, TNFRSF14, PNLIPRP2, FSTL3, TNFRSF13B, CD40, ENPP7, HSPA1A, CD79B, MANF, MLN, HLA-E, JUN, LGALS9, CDON, IL12B, DBNL, LRRN1, TFF2, PSPN, SLAMF7, CXCL17, CXCL3, SPRY2, FLT3LG, FIS1, BTN3A2, PDLIM7, PSIP1, CXCL8, LY6D, PLAUR, TGFA, ATP5IF1, IRAK1, LAIR1, PSMG3, SPINK4, LAT, IL15RA, MILR1, CCL7, CCL23, ARTN, CRKL, SERPINB8, TNFRSF11A, HEXIM1, VEGFA, HGF

Column: mmc5.xlsx-Sheet1-Assay; mmc5.xlsx-Sheet1-Assay_1
Genes (366): GMPR, GAL, PTX3, MYO9B, LHPP, SERPINB8, GBP2, TNFSF10, CXCL8, CD4, PRDX3, HSD11B1, IFNGR1, WAS, TNFRSF14, LGALS4, IL2RB, SMOC2, B4GALT1, DNPH1, PARP1, NCF2, LAMP3, ICAM4, IL12B, FLT3LG, TNFSF11, PLAUR, CD200, IL7, NME3, ICA1, FGF19, ANGPTL4, NRTN, DBNL, HSPA1A, LTA, ARHGEF12, IL36R, SLAMF1, JUN, SLC39A5, CD58, FCRL6, FIS1, AXIN1, CTSC, LTBR, CCL4, ADAM23, TNFRSF11B, MGMT, ERBB3, SCGB3A2, IL4, IFNLR1, PCDH1, TBC1D5, SIT1, CD83, CD200R1, CHRDL1, CLEC7A, PRDX5, IL15, IL11, TIMP3, FCAR, NCK2, EPHA1, DGKZ, PDGFB, TNF, COLEC12, PAPPA, CCL25, CLEC4C, EIF5A, CXCL9, BTN3A2, IL17C, JCHAIN, BCL2L11, TRIM21, DNER, CD244, CXADR, MMP1, IFNG, CLIP2, CRELD2, TANK, MPIG6B, IL6, MGLL, ENPP7, TREM2, TNFAIP8, SELPLG, TNFRSF4, CTSO, SPON1, AOC1, YTHDF3, BCR, ITGA11, IL2, FSTL3, LGALS9, CCL11, CD40, METAP1D, TGFA, CTRC, CXCL1, TNFRSF13B, SCRN1, TNFSF12, ITGA6, NTF3, DPP10, GOPC, HLA-E, CD48, ADA, MAPK9, TPP1, PGF, CCL13, CXCL3, IL33, ANXA11, LAP3, MLN, HLA-DRA, CLEC4G, PLA2G4A, RAB37, CEP164, SRPK2, FGF2, ENAH, BSG, RGS8, PPP1R9B, VEGFA, MERTK, NELL2, SCGN, IL5RA, FABP9, TGFB1, EDAR, LSP1, DNAJA2, GALNT3, EGF, ACTN4, SULT2A1, FST, PKLR, LILRB4, IL20RA, DECR1, FGF5, IL17F, CD70, CD79B, REG4, CSF3, SH2D1A, WNT9A, CD276, HCLS1, CRIM1, IL13, NPPC, FXYD5, AGRP, MEPE, ROBO1, SIGLEC1, FOXO1, TNFSF13, BACH1, IL1A, LRRN1, CD6, CCL17, CST7, NUDC, MZB1, PRKAB1, PTH1R, CKAP4, IL1B, TPSAB1, IL17RB, MEGF10, ITGB6, IL17D, SKAP2, PSMG3, NT5C3A, FKBP1B, CEACAM21, MMP10, CD84, KRT19, CCL21, CSF1, CD22, TNFRSF13C, CLEC4A, LAIR1, AMBN, CD40LG, OSCAR, CCL28, PREB, SIGLEC10, KLRB1, MILR1, CCL23, SLAMF7, SCGB1A1, LY75, VASH1, IL1R2, TPT1, PTPRM, PLXNA4, ANGPTL2, TLR3, CXCL17, TRIM5, IL32, COL9A1, IDS, CXCL6, ADGRE2, CCL20, PRKCQ, OMD, ANGPT1, TRAF2, CXCL10, PNLIPRP2, WFIKKN2, IL20, MAP2K6, NCLN, EGLN1, RAB6A, PSIP1, SMPDL3A, ISM1, EIF4G1, HPCAL1, SHMT1, IL12RB1, OSM, NFASC, IL10RA, FABP1, CXCL12, PIK3AP1, PDLIM7, IL4R, PNPT1, RABGAP1L, F2R, CNTNAP2, LGMN, NCR1, CRLF1, TNFRSF11A, CXCL14, SPINT2, NUB1, CCL24, CCL22, NFATC3, EPO, IRAK4, FASLG, PRELP, VEGFD, AGRN, BANK1, EPCAM, DFFA, KLRD1, KYNU, AGER, ITM2A, LTO1, TFF2, PON3, IL24, FCRL2, AMN, ESM1, FCRL3, IRAK1, PTPN6, SAMD9L, IKBKG, IL18, SCG3, CCL26, DAG1, HGF, CRKL, HEXIM1, MATN2, CDON, PROK1, STX8, IL15RA, IL18R1, BID, CRHBP, IL10, PRSS8, IL22RA1, NFATC1, IL17A, CDSN, BTN2A1, MANF, SPINK4, PADI2, NBN, LAT, CD160, MVK, CASP2, IL3RA, ATP5IF1, GZMA, SIRPB1, LAMA4, CLSTN2, IL16, DAPP1, CCL3, IL1RN, CCL7, PSPN, ALDH3A1, LY6D, IL10RB, SPRY2, CLEC4D, ARTN, GLOD4, CCN2, ENPP5, C1QA, ARNT, LIFR, LY9, GZMB, IL5

Column: mmc6.pdf-4-Antibody
Genes (23): CCR7, SDC1, CD8A, CD69, CCR2, CD19, CCR4, ENTPD1, CD24, CD38, CCR6, PTPRC, CD4, IL7R, CD14, NCAM1, IL3RA, B3GAT1, CD28, CD33, CD27, CEACAM8, CSF1R

Column: mmc6.pdf-5-CD95
Genes (7): ICOS, CXCR3, CXCR4, CXCR5, CXCR6, CX3CR1, TNFRSF4
